Source: Rummagene, which extracts columns of genes from supplementary tables. Genes are given as human symbols even where the study used another organism, and not in the table's order.

Genes (30): ACAA2, ACAD10, ACAD11, ACAD8, ACAD9, ACADL, ACADM, ACADS, ACADSB, ACADVL, ACSBG1, ACSBG2, ACSL1, ACSL3, ACSL4, ACSL5, ACSL6, CPT1A, CPT1B, CPT1C, CPT2, DECR1, ECHS1, HADH, HADHA, HADHB, SLC25A20, SLC27A1, SLC27A4, SLC27A6
Column: 41467_2021_27766_MOESM7_ESM.xlsx-Fig_5J_6A-Unnamed_1

Genes (31): ACAA2, ACAD10, ACAD11, ACAD8, ACAD9, ACADL, ACADM, ACADS, ACADSB, ACADVL, ACSBG1, ACSBG2, ACSL1, ACSL3, ACSL4, ACSL5, ACSL6, CPT1A, CPT1B, CPT1C, CPT2, DECR1, ECHS1, ECI2, HADH, HADHA, HADHB, SLC25A20, SLC27A1, SLC27A4, SLC27A6
Column: 41467_2021_27766_MOESM7_ESM.xlsx-Fig_5J_6A-Unnamed_8

Paper: PMC8748967
